Paper: PMC12323268
Gene lists read by software from the paper's tables and supplementary files (Rummagene). Names were converted to human gene symbols, whatever the organism studied; row order is not kept.

Column: 12983_2025_571_MOESM4_ESM.xlsx-a-Sample_information-Sample_number
Genes (8): ATP5PF NDUFA2 MAB21L3 F7 SEMA4D ARHGEF15 ACKR2 F5
